Paper: PMC11845296
Gene lists read by software from the paper's tables and supplementary files (Rummagene). Names were converted to human gene symbols, whatever the organism studied; row order is not kept.

Column: NIHMS2050009-supplement-2.csv--ORF
Genes (305): POC1B, ARX, ENPP5, FHL3, ZFP36L1, TRIM11, TGIF1, FBXO5, ZXDC, CTNNBIP1, DNPEP, DMBX1, CNOT4, MORF4L2, ID2, CD36, TRIP4, MED30, ENC1, CPSF6, FBXW11, ERF, NECTIN2, HOXC9, THAP10, NR0B2, DOK1, JUN, MYC, SCARB2, MICU1, TIGD5, TFCP2L1, CDKN2A, ZNF776, ZNF503, IKZF1, EPN3, ZFP36L2, MAZ, HOMEZ, VSX1, TCF12, LZTS2, AMPD1, ETV3, ONECUT3, SLBP, ZNF256, ARID5B, ZNF35, ZNF143, PSPC1, ZNF576, GPKOW, SLC29A3, THRA, PYROXD1, SETD6, GPBP1, PIAS4, ERG, SP8, FOXF1, RNF138, PARS2, RBM19, CDK2AP1, TUBE1, SOX12, CAP1, ZNF12, RNF6, ISL1, TWIST2, LBP, ZNF91, IRF6, CBX6, CCDC40, PTTG1, FOXO1, ZIC1, ZSCAN26, UMPS, DEPDC7, TCEAL8, CCNT2, ZNF317, HNF1A, KLF5, PBXIP1, ZNF568, BPIFB3, BNIP3, CDK4, PINX1, ATF6B, NRBP1, CCNDBP1, KLHL25, ZNF222, RUFY3, ZNF410, VDR, NPAS1, ETS1, TCF7, ZNF799, ARNT, ZFP3, TRIM8, NR1D2, ZNF74, TRIM17, CDKN1B, TRMT61B, REPIN1, NACC2, ZNF543, CCDC106, SNPH, CSNK1A1L, ZFAND6, BTF3L4, FBXL14, ARHGEF25, CDKN1A, ECD, ZNF8, GATA6, ABT1, UHRF1, UBE2W, APBB1IP, TFAP4, FOXS1, NFKBIA, CAMK2D, GOPC, TFEB, KLF8, ZNF696, SLC26A5, HES1, L3MBTL2, HDAC8, ID3, TTLL7, AK8, ZNF746, TULP2, RARA, TLR6, H1-0, CAMK1G, AASDHPPT, GTF2A1, ZBED5, BTBD1, MSRB2, DNAJA3, ABI2, ZNHIT6, ZNF593, CREB3L2, FEM1A, YARS2, ZSCAN22, MSX2, ARMCX6, TFDP1, SOX9, TBX6, ZNF566, TP73, GATAD2A, ETS2, RNF8, ARNT2, HOXC5, AP5Z1, GTF3C5, KLHL12, ZNF557, RNF4, GATA4, TMEM161A, LASP1, USP18, OVOL1, HADHB, ELF4, H1-2, IKZF3, ZKSCAN8, CDC25A, REST, KDM5B, ZNF414, HTR3A, NFIL3, TULP3, FOSL1, APEX2, ZNF449, DDIT3, RCVRN, CEBPB, TCF3, TRIM35, EPAS1, NR2C2, NCOA4, THAP5, PQBP1, MRPL28, RRN3, ZNF394, THUMPD2, CSNK1A1, IRX4, TRIM44, ZNF451, ZNF556, ZNF563, OVOL3, NFKBIB, FBXO7, ZNF618, HSPA9, CSRNP1, CREBRF, ZNF445, UBE2K, GATA2, ZFP1, ZNF43, SKP1, HDAC5, PJA1, TRIM21, ESS2, AJUBA, CSNK1E, EYA3, CRK, DYRK1B, ZNF177, ID1, MAFA, ZFAND5, ERMAP, RORC, PTDSS1, TAF7, ZCWPW1, HOXC11, CORO1C, NEIL3, ZNF202, PPARG, MYOG, AEBP2, PMF1, IRF2, TRIM69, RHCG, TP53, DMRTC2, HMGN3, HOXB7, TULP1, ZNF362, MMP10, NOP53, RNF40, NR4A2, ZBTB7C, CPXCR1, TLE6, TERF2, NR1H4, NDUFV3, ZNF217, CKS1B, CAMTA2, ZNF777, TMEM183A, PLXDC2, PA2G4, ATF3, RNF115, FBXL2, BCOR, BNIP3L, EID1, CEBPG, ARID3A, PLAGL1, ZBTB9, HOXA5, BACH1, SERINC3, TRIM45

Column: NIHMS2050009-supplement-4.csv--ORF
Genes (167): DNPEP, CCNDBP1, APEX2, LZTS2, CSNK1E, USP18, FOXS1, SLC29A3, ZNF543, ATF6B, POC1B, AJUBA, CDK4, TRIM45, IKZF3, TCF7, CAMK2D, DEPDC7, TRIM8, MSX2, VDR, NECTIN2, PTDSS1, TTLL7, ZNF256, ZNF394, FBXO5, CSNK1A1, ZFP36L2, MORF4L2, CDK2AP1, ABI2, ZNF410, ID1, ZNF776, NDUFV3, SNPH, ZNF576, TRIM17, NFIL3, UBE2W, ARHGEF25, GPBP1, ZFP1, TRIM11, FEM1A, SOX12, PPARG, IKZF1, TULP3, ZNF593, CAMK1G, SKP1, THAP10, CREB3L2, DOK1, HOXC9, ZFAND5, RRN3, ZXDC, AASDHPPT, ZNF12, THRA, ENPP5, SOX9, RARA, CKS1B, ZFAND6, ZNF445, CD36, FBXO7, TCEAL8, RNF4, NFKBIB, KLHL12, TUBE1, BNIP3, TULP1, CCDC40, ECD, ID3, JUN, TP53, BTBD1, BNIP3L, SLBP, ETS1, ZNF746, GATA2, RHCG, CDKN1B, RNF115, HES1, KLF5, TMEM161A, SCARB2, SETD6, PTTG1, TP73, ZNF696, NACC2, TRIM35, ARID5B, CAP1, PIAS4, LBP, BPIFB3, YARS2, HTR3A, SERINC3, ZBTB9, CDKN1A, CDKN2A, TFEB, CPSF6, CAMTA2, NCOA4, TGIF1, ETV3, TAF7, ARMCX6, AEBP2, TCF3, PARS2, ESS2, NOP53, CSNK1A1L, TFAP4, CEBPB, HOXB7, AK8, PJA1, CTNNBIP1, ARNT2, DNAJA3, GPKOW, ZNHIT6, ZNF566, UHRF1, GATA6, RNF8, TRIP4, NR1D2, ERMAP, SLC26A5, UMPS, MYC, PLXDC2, CBX6, FBXL2, ZFP36L1, BACH1, ZNF503, APBB1IP, CORO1C, EPN3, EID1, ZNF317, FBXL14, NEIL3, ENC1, HADHB, ZNF557, MMP10, TCF12, PINX1, TMEM183A

Column: NIHMS2050009-supplement-4.csv--target
Genes (240): GPS1, VHL, LRR1, SKP1, CUL9, KLHL42, ELOB, PRAME, FBXL12, KCTD1, FBXO6, CUL5, ASB18, SPSB2, FBXW8, BCL6B, LRRC14, DCAF4, CDC20, SKP2, FBXL7, KLHL41, KLHL24, APPBP2, FZR1, KLHL5, KBTBD8, SLX4, DDB2, FBXL3, KLHL28, KLHL20, WDR5, FBXO21, LMO7, ELOA, DCAF11, ASB10, CUL1, COPS4, SOCS7, SPOP, KCTD13, SPOPL, DCAF7, FBXO16, TNFAIP1, RCBTB1, KCTD9, BTBD6, IBTK, FBXW11, FBXO33, CISH, KDM2B, RAB40A, KCTD2, FEM1C, SOCS3, CUL3, FBXW7, FBXO45, FBXO46, FBXW12, SOCS1, KLHL3, ERCC8, FBXL5, SPSB3, FBXO28, DCAF5, KLHL29, FEM1A, KLHL13, DCAF1, RHOBTB2, COPS5, FBXW9, KLHL9, FBXL14, KLHL36, RHOBTB1, DCAF16, KLHL25, FBXL16, FBXL4, GRWD1, FBXO43, AMBRA1, KBTBD2, FBXO24, SPSB1, KLHL26, FBXL17, ASB15, COPS8, ASB11, PAFAH1B1, ASB3, DCAF13, ELOC, FBXL8, KCTD7, KLHL11, TLE1, KLHL22, KLHL10, KLHL6, RAB40AL, FBXO25, KCTD10, KLHDC3, ASB4, DDB1, RAB40B, FBXO31, NEDD8, FBXO30, COPS6, ASB9, FBXO9, FBXO4, GAN, LZTR1, FBXO11, GNB2, FBXW2, FBXO7, FBXO8, ELOA2, FBXO44, SOCS6, FBXO15, KEAP1, KLHL2, FBXL19, ENC1, RBBP7, AHR, FBXO40, FBXO3, SOCS4, TRPC4AP, RNF7, CUL4B, FBXO32, ASB13, WSB1, ARIH2, FBXO42, ARIH1, TULP4, COPS2, KLHL21, KCTD6, FBXL22, FBXO34, FBH1, KCTD5, FBXO41, RHOBTB3, SOCS5, ASB17, COPS3, PCMTD2, ASB12, FBXL18, KLHL15, CCNF, KCTD17, KLHL7, FBXO10, KBTBD7, LRRC41, DET1, ZER1, RAB40C, DCAF15, CAND1, ASB6, ASB7, FBXW10, KLHL27, COPS7B, FBXO2, COPS7A, FBXO17, FBXL6, CUL7, FBXO36, FBXW5, DCAF12, KLHL12, SOCS2, KLHL18, ASB5, BTBD1, ASB8, FBXO27, KBTBD6, ASB1, WDR26, RBX1, MED8, CUL2, KBTBD13, GLMN, KLHDC2, FEM1B, FBXL15, FBXO5, KLHL8, ZYG11B, FBXO22, BTBD2, KCTD21, KLHL40, FBXO39, NEURL2, ASB16, FBXL20, FBXL2, ASB14, FBXO38, RACK1, WSB2, ARID1A, KDM2A, CRBN, NAE1, SPSB4, FBXW4, CUL4A, ATG16L1, KLHL17, RBBP4, ASB2, FBXL13, BTRC, DTL

Column: NIHMS2050009-supplement-5.csv--from
Genes (36): FBXW7, FZR1, FBXO32, FBXW8, FBXW12, WDR5, FBXO9, DCAF1, FBXO41, FBXL5, FBXL15, SKP2, CCNF, DTL, FBXL16, WDR26, FBXW11, FBXO7, BTRC, FBXO33, FBXL13, FBXO46, FBXL18, FBXL6, FBXO21, FBXO36, AMBRA1, FBXO44, FBXW9, ASB2, KLHL22, FBXO11, FBXL12, FBXO10, KCTD1, FBXW5

Column: NIHMS2050009-supplement-5.csv--to
Genes (40): CKS1B, TMEM183A, TULP1, SERINC3, CDK4, ZNF696, CDK2AP1, LBP, GATA2, BPIFB3, CDKN1B, APBB1IP, DNPEP, TMEM161A, FBXL14, MSX2, CTNNBIP1, NDUFV3, SETD6, PTTG1, ERMAP, CSNK1E, BNIP3L, EID1, BNIP3, AASDHPPT, POC1B, PARS2, CDKN1A, TRIM35, SOX12, ID3, CSNK1A1L, CSNK1A1, ID1, SOX9, TP53, SLBP, EPN3, USP18

Column: NIHMS2050009-supplement-7.xlsx-F-box_gRNA_libary_oligos-target_gene
Genes (72): FBXO33, FBXO45, LMO7, NEDD8, FBXO25, FBXO2, FBXL16, FBXL17, FBXW12, FBXO9, FBXW8, FBXO28, FBXO40, FBXO10, FBXW2, RBX1, FBXO11, FBXL20, FBXL18, FBXO7, FBXO17, CUL1, FBXO31, FBXO42, FBXL8, FBXW11, BTRC, FBXL12, FBXW10, FBXO5, FBXO30, KDM2B, FBXL22, FBXO6, FBXW5, FBXL6, FBXO36, FBXW7, FBXO8, FBXO4, FBXO22, FBXO43, FBH1, CAND1, SKP2, FBXO3, FBXL19, FBXO34, FBXL14, FBXW9, FBXO21, CCNF, FBXL7, FBXO32, FBXO27, FBXL3, FBXO24, FBXL15, FBXO39, FBXO16, FBXO44, FBXO46, FBXL13, KDM2A, FBXO41, FBXL4, SKP1, FBXL5, FBXO38, FBXO15, FBXL2, FBXW4

Column: NIHMS2050009-supplement-7.xlsx-CRL_gRNA_library_oligos-target_gene
Genes (234): AMBRA1, KCTD1, SOCS3, FBXL5, KLHL5, ASB14, COPS4, FBXO17, BTBD1, ASB5, FBXW12, KCTD13, FBXO16, DCAF5, CUL7, KLHL22, KLHL7, DET1, TRPC4AP, FBXL8, NAE1, WDR26, ASB13, FBXW7, LRRC14, KCTD10, FBXO34, FBXL16, PCMTD2, COPS5, COPS3, LRR1, CUL9, ASB15, ASB7, KLHL27, RBBP4, ASB12, FBH1, SOCS1, FBXO24, ENC1, FBXO39, FBXO4, ZER1, FBXW9, KBTBD7, ASB1, BTRC, WSB1, GRWD1, ARID1A, FBXW8, KEAP1, KLHL25, TULP4, KLHL3, KLHL41, BTBD2, CUL2, ASB6, FBXO36, SOCS6, KLHL26, FEM1A, FBXO9, CDC20, FBXO45, FBXO11, KLHL24, FBXO5, RAB40AL, FBXL15, KLHL13, NEURL2, SPSB4, FBXO40, ATG16L1, APPBP2, FBXO33, SOCS4, KLHL2, COPS7B, WSB2, DCAF12, FBXO25, LMO7, KLHL12, FBXW11, SPSB1, LZTR1, FBXO32, SOCS7, KLHL36, KLHL40, FBXL3, KBTBD13, FBXO41, FBXW4, DCAF13, KDM2B, KCTD5, KCTD7, KLHL11, LRRC41, ERCC8, DDB2, RAB40B, KLHDC3, FBXO2, TNFAIP1, KLHDC2, KCTD9, FBXL2, KLHL8, ASB18, FZR1, PAFAH1B1, CUL4B, ASB4, COPS7A, ASB16, KBTBD2, DCAF16, KLHL20, FBXL4, ZYG11B, FBXW5, FBXL22, KLHL21, FBXO6, KCTD6, SOCS2, FBXO21, DCAF11, GPS1, FBXO46, KLHL42, COPS6, DCAF4, FBXO7, FBXW2, ASB10, RAB40C, FBXO28, FBXL14, CUL5, ASB11, FBXO10, FBXL7, DCAF7, FBXO27, SKP2, CCNF, DTL, RNF7, FBXO22, FBXL19, KBTBD6, FBXL13, SOCS5, GLMN, VHL, SPOPL, KCTD2, KLHL28, FBXO15, KCTD21, PRAME, FBXO44, FBXL20, COPS8, IBTK, AHR, CISH, FBXL18, FBXO3, FBXL12, KLHL17, CAND1, KCTD17, FBXW10, KLHL29, RHOBTB3, GAN, FBXO38, RBBP7, RAB40A, SPOP, FEM1B, NEDD8, KLHL9, KLHL6, ASB3, FBXL6, DDB1, FBXO43, RHOBTB1, ASB17, KDM2A, BCL6B, MED8, KBTBD8, SPSB2, CRBN, TLE1, SPSB3, ARIH2, ARIH1, RHOBTB2, RCBTB1, FBXL17, GNB2, CUL4A, KLHL15, CUL3, DCAF15, COPS2, RBX1, FBXO8, FBXO31, KLHL18, KLHL10, ASB2, SLX4, BTBD6, FEM1C, CUL1, WDR5, ASB8, FBXO30, ASB9, SKP1, FBXO42
